Paper: PMC13659266
Gene lists read by software from the paper's tables and supplementary files (Rummagene). Names were converted to human gene symbols, whatever the organism studied; row order is not kept.

Column: MCO2-7-e71060-s002.xlsx-Table_S1-Ensembl_ID
Genes (279): A2M, ABAT, ABCA1, ACHE, ACP5, ACSL5, ADAMTS12, ADCY1, ADD2, ADGRE1, ANGPTL4, ANKRD1, ANKRD10, ANKRD2, ANKRD22, ANKRD34A, ANO2, APOL3, ARHGAP42, ARL11, ASB4, ASB9, ATF7IP2, ATL3, ATP8A1, BACE1, BACE2, BAMBI, BGN, BMP7, BMPER, BSPRY, BST2, BTBD16, C1R, C2CD4C, C3, C5orf63, CA2, CALCRL, CAND2, CARD11, CBFA2T3, CCDC169, CCDC69, CCDC71L, CCDC80, CCRL2, CD177, CD74, CD99L2, CDH5, CDK14, CFAP69, CGAS, CHST4, CLDN11, CLMP, CNTN1, COL12A1, COL5A2, CORO1A, CORO6, CPLX1, CPT1A, CTSS, CTXN1, CYGB, CYP4V2, DENND2A, DGAT2, DHRS2, DLK2, DMRT2, DNAJC12, DPYSL3, DRGX, E2F5, EBI3, EEF1A2, EFEMP1, EFNB3, ENTPD3, EPHX4, ERCC8, ERVMER34-1, ETV7, F2RL2, FAAH2, FABP3, FAM178B, FBLN2, FBXL17, FMNL1, FNDC10, FOXN3, FOXQ1, FUT3, G0S2, GAL, GALNT6, GALNT8, GAS6, GDPD1, GHDC, GJB2, GM2A, GPER1, GRAMD2A, GREP1, GRIP2, GSTM3, HCLS1, HLA-B, HMX1, HRH1, HSD11B1, HYAL4, ICOSLG, IFI44, IKZF2, IL31RA, IL32, IL33R, IL6, IL7R, INHBB, ITGB6, ITPRIPL1, JPH3, KCNH2, KCNT1, KLF11, KLHL30, KLK10, KLK11, KRT81, LAMA4, LAPTM5, LCK, LCP1, LGALS3BP, LGALS9B, LGR6, LHX1, LHX2, LOXL4, LRG1, LRRCC1, MAG, MAGEA4, MARCKSL1, MCAM, MDFIC, ME3, METTL2A, MGMT, MILR1, MKX, MMP1, MMP10, MN1, MRAS, MSRA, MSRB3, MYL9, MYO15B, NBEA, NCOA2, NECTIN3, NES, NKD2, NKX1-2, NPM2, NPTXR, NRXN2, NT5C3B, NT5DC4, NTSR1, OAS1, OLR1, ORAI2, PADI3, PAPLN, PCSK1, PCSK1N, PDE2A, PDE9A, PDZD7, PEG10, PGCKA1, PGPEP1, PKIA, PKIB, PLPPR2, PPARG, PPP1R14C, PRAC2, PRCD, PRXL2A, PSCA, PTX3, RAB3IL1, RADX, RAP1GAP2, RASAL1, RBM20, RCSD1, RFLNB, RGS7, RHBDL2, RIMKLB, RINL, RNF144A, RNF227, RNFT1, RPS6KL1, RRAS, RUNDC3A, S100A7, S100A9, SAMD13, SARDH, SASH1, SCEL, SCN2B, SCNN1A, SEPTIN6, SERPINB3, SERPINB4, SERPINF1, SERPINF2, SIMC1, SIX2, SLC13A3, SLC16A5, SLC16A7, SLC1A3, SLC38A9, SLC43A1, SLC6A15, SLC6A17, SLIT1, SLIT3, SMIM22, SMOC2, SMPDL3B, SOSTDC1, SP140, SPART, SRGAP3, STAT5A, STAT5B, STT3B, SYNGR1, SYTL2, TFR2, TH, TLE4, TLL2, TMEM255A, TMEM52B, TMEM92, TMPRSS11E, TMPRSS4, TRAF1, TRPS1, TRPV4, TSPAN1, UCHL1, UNC13D, WDR46, WNT5B, WWC3, XK, ZBTB9, ZKSCAN1, ZNF318, ZNF717

Column: MCO2-7-e71060-s002.xlsx-Table_S1-gene_name
Genes (278): A2M, ABAT, ABCA1, ACHE, ACP5, ACSL5, ADAMTS12, ADCY1, ADD2, ADGRE1, ANGPTL4, ANKRD1, ANKRD10, ANKRD2, ANKRD22, ANKRD34A, ANO2, APOL3, ARHGAP42, ARL11, ASB4, ASB9, ATF7IP2, ATL3, ATP8A1, BACE1, BACE2, BAMBI, BGN, BMP7, BMPER, BSPRY, BST2, BTBD16, C1R, C2CD4C, C3, C5orf63, CA2, CALCRL, CAND2, CARD11, CBFA2T3, CCDC169, CCDC69, CCDC71L, CCDC80, CCRL2, CD177, CD74, CD99L2, CDH5, CDK14, CFAP69, CGAS, CHST4, CLDN11, CLMP, CNTN1, COL12A1, COL5A2, CORO1A, CORO6, CPLX1, CPT1A, CTSS, CTXN1, CYGB, CYP4V2, DENND2A, DGAT2, DHRS2, DLK2, DMRT2, DNAJC12, DPYSL3, DRGX, E2F5, EBI3, EEF1A2, EFEMP1, EFNB3, ENTPD3, EPHX4, ERCC8, ERVMER34-1, ETV7, F2RL2, FAAH2, FABP3, FAM178B, FBLN2, FBXL17, FMNL1, FNDC10, FOXN3, FOXQ1, FUT3, G0S2, GAL, GALNT6, GALNT8, GAS6, GDPD1, GHDC, GJB2, GM2A, GPER1, GRAMD2A, GREP1, GRIP2, GSTM3, HCLS1, HLA-B, HMX1, HRH1, HSD11B1, HYAL4, ICOSLG, IFI44, IKZF2, IL31RA, IL32, IL33R, IL6, IL7R, INHBB, ITGB6, ITPRIPL1, JPH3, KCNH2, KCNT1, KLF11, KLHL30, KLK10, KLK11, KRT81, LAMA4, LAPTM5, LCK, LCP1, LGALS3BP, LGALS9B, LGR6, LHX1, LHX2, LOXL4, LRG1, LRRCC1, MAG, MAGEA4, MARCKSL1, MCAM, MDFIC, ME3, METTL2A, MGMT, MILR1, MKX, MMP1, MMP10, MN1, MRAS, MSRA, MSRB3, MYL9, MYO15B, NBEA, NCOA2, NECTIN3, NES, NKD2, NKX1-2, NPM2, NPTXR, NRXN2, NT5C3B, NT5DC4, NTSR1, OAS1, OLR1, ORAI2, PADI3, PAPLN, PCSK1, PCSK1N, PDE2A, PDE9A, PDZD7, PEG10, PGCKA1, PGPEP1, PKIA, PKIB, PLPPR2, PPARG, PPP1R14C, PRAC2, PRCD, PRXL2A, PSCA, PTX3, RAB3IL1, RADX, RAP1GAP2, RASAL1, RBM20, RCSD1, RFLNB, RGS7, RHBDL2, RIMKLB, RINL, RNF144A, RNFT1, RPS6KL1, RRAS, RUNDC3A, S100A7, S100A9, SAMD13, SARDH, SASH1, SCEL, SCN2B, SCNN1A, SEPTIN6, SERPINB3, SERPINB4, SERPINF1, SERPINF2, SIMC1, SIX2, SLC13A3, SLC16A5, SLC16A7, SLC1A3, SLC38A9, SLC43A1, SLC6A15, SLC6A17, SLIT1, SLIT3, SMIM22, SMOC2, SMPDL3B, SOSTDC1, SP140, SPART, SRGAP3, STAT5A, STAT5B, STT3B, SYNGR1, SYTL2, TFR2, TH, TLE4, TLL2, TMEM255A, TMEM52B, TMEM92, TMPRSS11E, TMPRSS4, TRAF1, TRPS1, TRPV4, TSPAN1, UCHL1, UNC13D, WDR46, WNT5B, WWC3, XK, ZBTB9, ZKSCAN1, ZNF318, ZNF717

Column: MCO2-7-e71060-s002.xlsx-Table_S2-Ensembl_ID; MCO2-7-e71060-s002.xlsx-Table_S2-gene_name
Genes (121): ACKR3, ADAM12, AKAP12, ALPP, ALS2CL, ANKRD1, ANO2, ANTXR2, AP1S2, ARHGAP4, ASPG, BCAM, BMP1, C10orf67, CACNG4, CALML3, CD274, CDH2, CDH4, CEBPA, CEL, CLCA2, CRABP2, CRIP2, CSF2, CTSD, CTSH, CTSV, CXCL1, DCBLD2, DLX3, DPF3, EPHB3, ETV1, FADS3, FAM107B, FAM167A, FBLN2, FDFT1, FGL1, FOXA2, FSTL3, G6PD, GLDC, GPAT3, GPC1, GPR37L1, HMGA2, HMGCS1, HOXC13, HR, IGFBP6, IL17RE, IL1A, IL24, IL33R, ITGB8, IVL, JUP, KCNH2, KIF21B, KLHDC8B, KLK10, KLK5, KRT14, KRT17, KRT5, KRT6A, KRTAP2-3, KRTAP2-4, LAPTM5, LBH, MATN2, MMAB, MMP28, MSMO1, MVK, MYH15, NFASC, NFE2L3, NGFR, NOG, NR2F1, NR5A2, NT5E, OTUD1, PDCD1LG2, PDE6A, PLS1, PMAIP1, PPARG, PPP2R2B, PRDM8, PRR5L, PSAT1, RARG, RBMS2, RDH16, RELN, S100A4, SERPINB2, SLCO3A1, SNCG, SPRY2, STC2, STX1A, SYT12, SYT8, TMEM200A, TNFAIP2, TOX2, TRIM16, TRIM29, UBASH3B, UNC5A, VEGFA, VSIR, WNT10A, WNT3A, WNT7B, ZNF469

Column: MCO2-7-e71060-s002.xlsx-Table_S3-Unnamed_0; MCO2-7-e71060-s002.xlsx-Table_S3-Unnamed_1
Genes (23): AHNAK2, CHAC1, CRIM1, CYS1, CYSRT1, DHCR7, HEG1, HOXA3, INSIG1, KISS1, KRT15, KRT16, LPCAT3, MYBL1, OLFML2A, SCD, SH2D2A, SPTSSB, SREBF1, STARD4, SYNE3, TIMP3, TMEM154
